Source: Rummagene, which extracts columns of genes from supplementary tables. Genes are given as human symbols even where the study used another organism, and not in the table's order.

Genes (6): BIRC5, FBLN5, FHL1, TTK, NEK2, NR2F1
Column: 12276_2025_Article_1447.nxml-Table_1-Unnamed_0

Genes (5): BIRC5, FHL1, NEK2, NR2F1, TTK
Column: 12276_2025_1447_MOESM1_ESM.pdf-0-FBLN5

Genes (2078): GDF5, MSTN, IL22, ASXL1, KDR, FST, UBR1, PPM1D, ANAPC5, SET, SMO, MYLK2, FBXW11, PIK3R4, SMARCA2, SEPTIN9, GRP, LFNG, ERCC1, IL17A, RPS6KA3, HDAC7, SMN1, LDB1, DYRK1A, INCENP, FCER1G, PHLPP2, CDK9, FZD4, AR, SIRT3, PERP, CAMK2A, KLF16, DVL2, SNTG2, TBK1, NFKBIE, SMAD4, GRK4, SPRY4, PIK3R1, MSH2, DLK2, TAOK1, SKOR1, SDHD, IRS2, DDB1, GTF2H1, NR2F1, MAPK15, C1QBP, DLK1, MYLK, SLC30A9, MAP3K7, SNW1, MTMR4, SSU72, EFNB2, VCP, LMX1B, AGTR2, CIB1, NRG3, PALS1, PRKX, GCG, NCK1, DUSP26, RYBP, POGLUT1, TXK, DUSP8, MAP3K3, ITGA10, HIPK2, RELA, CRK, CCNK, ANAPC13, IFNG, DISC1, ITGA5, SOX6, MAP3K2, NME2, CAMK4, PTH1R, CDC73, PRL, ITGB5, PDGFRA, KCNJ3, CCL1, SESN3, TNFRSF25, DAPK3, POU5F1, BID, DOK7, IL22RA2, AXIN1, LIFR, DEPTOR, RAC1, GRK5, RABEP1, MTSS1, U2AF1, NFX1, ACTR2, RPS6KA4, HCFC1, NDEL1, RPGR, RAB33B, KAT6A, TRIM27, MAPK8IP3, PDGFA, HMGA1, DPF2, TNFSF15, FGFR4, IRAK4, FBXO32, CCKAR, LIN7C, THEM4, DACH1, KCNJ5, ERC1, PCBD1, CCL2, ITGB4, MTA1, IRAK1, RAD50, CYLD, RASSF6, BTC, ANGPT4, CAMK1, FHIT, MC4R, PEX12, DPY30, COL4A4, ENPP1, IL23A, ANGPT1, EPN1, DFFA, BAG3, EID2, ROR2, TRIM21, FAS, STUB1, EYA1, MYD88, DAG1, FYN, RALGDS, TLE4, ELOC, PRKAG3, POMC, ARNT, DTNA, COL4A3, NCSTN, EFEMP2, GNAS, PRKAA2, HRAS, FBXO38, ADIPOR2, PPP2CB, PPP1CB, XRCC6, FGA, ATM, DUSP9, ICE1, FZD7, TNK2, SIRT7, SRPK2, NEK2, CDKN1B, HDAC4, HHIP, SESN2, TRIM24, SDCBP, IL12A, CD274, CCND1, CDK1, MPO, NFYC, TNKS, TNFSF14, ACVR1, PIK3R3, TGM2, EP300, BRCC3, HHAT, MYOG, FLT4, RRAGB, LAT, LTA, CHRNA7, PPM1E, TCF12, CXCL8, KPNA4, IFNA1, PTPN5, DUSP1, UBE2D1, UBE2D2, SESN1, TBPL2, BAMBI, CCNT1, CEP350, NPM1, MAP2K2, PAX3, SETDB1, TRAF3, IL3, CRYAA, BMPR1A, UBASH3B, HTRA2, GNAI3, NEK1, PTPRR, TCEA1, TNFRSF13C, REST, RNF10, CLOCK, IL2, IFNA2, PNCK, PAXIP1, SLIT1, RFNG, MDM4, DLX2, METTL21C, LCK, OSM, CDK11A, MAST3, POPDC1, NR2E3, PIN1, YAP1, BAX, ITGAM, NFATC2, NUMB, NEB, AHR, LHX1, INHA, PPP3CA, MRE11, PTCRA, CDH2, PLIN3, CDC14B, MAP1LC3B, EED, PPP2R1B, ABL2, PICK1, ZNF76, KMT2D, NR2F2, COL1A1, CDK2, FAM107A, DVL3, TRIM11, RIN1, DYRK2, BACH1, SERPINC1, STK26, PTPN2, MEN1, GEMIN2, KAT2A, HOOK3, UBE2I, TSC1, RAD1, NCOA4, RAD23B, RARA, RCAN1, RSPO3, CUL1, DLL1, POT1, ATR, IL19, PTX3, RNF8, DAB1, TRADD, WIF1, OFD1, PRKCD, EPHA2, EZR, CRH, DDX20, CTNNBIP1, HIC1, SOX2, BMPR2, XIAP, HSPA1A, SPP1, BFAR, CEP290, CD3D, TTK, FN1, SMCR8, PIK3CG, SMAD3, TAF3, GRN, DRAP1, EIF2AK3, ADCYAP1, DAB2, SIRT1, APOE, DUSP10, IGF2, BRD4, IL10RB, CNKSR2, ITGB3, TESK1, WASF1, PTPRD, SGCA, CSF2, CCNA2, SMAD9, CDC27, PAK2, PHB2, SP1, SLIT2, BRSK2, SIM2, SATB2, BAK1, RFXANK, NOXA1, SDHA, MTHFR, CSN1S1, ARAF, NCOA2, SMARCD1, GEMIN4, GCC2, THRAP3, CTDNEP1, CRKL, CDO1, MAPK13, FBXO11, CCN2, DUSP6, IL2RG, HOXD12, MATK, DOT1L, NSD1, CRYAB, IL13RA1, PTPN3, SMAD2, NTRK1, LOX, PDK2, ATRX, SIAH2, COL4A2, PTPN12, SDC3, SF1, MTCH2, GMPS, SMAD7, CDK5, PBK, MLH1, LMO2, WNT8A, LAMA3, LNX1, PIAS3, AURKA, MAX, ACVR2A, GRB10, MIB1, GABPB2, CDKN2B, GEMIN7, RPL5, ERCC5, CCL7, SKP1, NAE1, ASIP, PKM, LAMB2, PRKCQ, TNFSF13B, LIMK2, TP53INP2, RUBCN, ZBTB47, SOX9, ERCC4, IKBKE, HDAC9, PRKG2, EPGN, ACP1, TPSAB1, ABL1, NFKB2, RPL11, BBC3, AGO2, PPP3R1, EEF1A1, HOXD13, ITGAE, TCF4, SH2B1, GNRH1, CDC16, PEX6, SEH1L, ITGB2, EAF1, SPI1, FIZ1, PDPK1, CRYBB2, BAIAP2, LMX1A, IFNL2, PRCC, ASPSCR1, CSF1R, RAP1A, DKK1, FOXA1, CNTF, PTPN22, KIT, RNF2, FKBP8, CHEK2, RACK1, WDR59, SNIP1, BIK, CLSPN, MECOM, GAB2, KEAP1, TNFSF13, RITA1, HDAC6, PPP3CC, CD40LG, STAT2, PRKCB, NIN, TRAF7, MAPKAPK2, CAPN1, RNF11, TBX2, TET3, GATA1, CXCL1, U2AF2, NEFH, ABI1, IL5, SGK3, PRKCG, REN, WNT1, RAD51C, RHOQ, SCN10A, PLAU, IFNLR1, IL10RA, PTGER3, MAP3K20, DYRK1B, MIOS, BAZ1B, RET, CTTN, AHSA1, ATG101, SAV1, JAG1, MAPK6, ZAP70, ZRSR2, ATG10, MAPK3, EDN1, STAT1, BCL2, FGF12, ROCK2, PTK6, ADAM12, CTNND1, EPO, SKIL, EIF4E, SSH3, AMOT, MAP3K4, NPNT, IL1B, TGFBR2, SBDS, YES1, FSTL3, KTN1, ARID1A, MSI1, IL5RA, BACE1, MSX1, PAK4, NODAL, CDR2, PRRX1, CDK14, C5, PEX14, NCBP1, EGF, TARBP2, MAPK12, MLST8, PEX1, SCAND1, ATG13, PIAS1, OXT, MLN, SEPTIN12, ZBTB16, TGFB1, LRRK2, VAV1, BOC, PYCARD, ITSN1, PSPC1, RAF1, CEP43, TOPBP1, TNFSF11, CNKSR1, WDR83, ULK2, RASSF1, SH2B2, SIRT2, DR1, UCHL1, PRR5, MSN, MIF, F2RL3, DNER, DUSP2, CSNK2B, PDK3, MAP3K14, UFD1, APH1A, CCL21, SPRY1, IL12B, NDN, PRKAG1, VTN, CDK4, NOD2, ATXN7, DNMT3A, ADAM17, WEE1, SMARCAD1, TNFRSF10B, BIRC7, TTBK1, CAMP, CD55, STK11, NCOA1, KIF7, APAF1, NUCLEOLIN, BMPR1B, PLCB1, EIF3F, HMGB2, LPAR3, CTDSPL, LTBP1, CENPX, NAIP, TNFSF4, MOB1A, GOPC, SDHC, HLA-G, GABPB1, FADD, SHPRH, PPP3CB, GDF11, TFAP4, HCK, PTPN9, ZIC1, KPNB1, PRKACA, LAMA2, CASP3, WT1, IDH1, BMP4, LYN, TRIM33, DTX4, SMG1, KLF4, EZH2, UBE2V1, MFNG, NMS, F2R, RBPJ, CDKN3, CASP9, NXF1, POU4F1, KAT5, KLF9, TFPI, ERBB3, NPLOC4, ALOX15, ZBTB32, DICER1, MAPK8IP2, LTBP2, ZNF217, MAML1, PPM1B, BAG1, CDC7, FGF3, TCF3, LEPR, FASLG, GNA12, IFNB1, TRAF2, ARID1B, MTR, CAMKK2, LTBR, TBL1XR1, FGG, NOG, TSLP, CLK1, FHL5, PRKDC, GDF2, RIPK2, TNFRSF21, NUAK1, ERCC2, RHOA, ICAM3, SPAG9, CAST, FGF5, LAMB1, AFF1, CDKN2A, AMBRA1, MCM10, PTEN, AREG, EFNA5, PAX1, MET, SNAI1, FGF6, SIRT6, GRK1, PPP4C, MC3R, FHL1, PTPRE, SELPLG, RABEPK, SCN4A, TGFB2, TSC22D3, AGRP, EYA3, EFNB1, SGCD, TFAP2B, KAT2B, RAD9A, AURKC, PAWR, ROR1, HDAC8, GUCY1A1, OTUB1, SUFU, PMS1, STYX, GIT1, PKN1, VRK1, NUDCD2, NUAK2, ITGA7, IL18, MARK1, LAMB3, SOS2, MAPK11, VHL, SCN9A, PKMYT1, VCAM1, SERPINA1, MAP1LC3A, MARK3, SOCS1, ULBP2, CRB3, DDR2, MARK2, STX16, TLN1, PNPLA6, IRF1, RAPGEF5, WNT11, NOD1, SENP1, MAP2K4, RABGEF1, TAB2, PAK3, HACE1, FLT3LG, ITPRIPL1, MUTYH, SIAH1, IL31RA, VAV2, MAPK7, FGF13, PDP2, DUSP22, DACT1, APIP, STAT5A, TNFRSF10C, PAK5, SEC13, CCL4, PEX2, CAPN3, JAG2, CSNK1G1, RXRA, HSPG2, INSR, CCL5, PTPN11, PLK4, XCL1, CDK6, FES, UVRAG, SEMA3F, RWDD3, RXRB, CBX4, SRSF3, MCOLN1, CAV3, TFG, PRMT1, HDAC2, UBE2O, PEBP1, SRC, ANAPC1, MAF, PRKN, CCK, PPP2R5B, GPER1, FNTA, ITGA11, RANBP17, CDK3, PJA1, RAPGEF6, IL21R, KNL1, ISYNA1, WNT4, CDC20, PLCE1, KISS1, BAD, GRK6, CDKL5, PCGF2, CD247, KLF11, ITGB6, PELI2, EIF2AK4, INPP4B, IL27, SRGAP3, ALOX5, PRSS21, PTPRH, GSK3A, MAP2K1, GZMA, RFX5, TICAM1, CHD7, TGFB3, SMARCA4, HMOX2, ERRFI1, PPP6C, SDF2L1, PELI1, AMH, NONO, GRIN2A, SMARCC2, NTN4, PTK7, KDM1A, PATZ1, DYRK3, TNFRSF10A, TAB3, MMP9, LATS2, CSNK1E, MEF2A, NBR1, IL7R, SEPTIN6, ATG7, PGR, MAP3K5, MYOCD, CDH15, PIM3, NPRL2, TAF12, USP7, MDM2, PLAUR, GNG3, NHS, EPHB2, PPP5C, HIPK3, ERBB4, NAMPT, MSH6, FGR, TRPC6, TRPM7, JDP2, RBBP8, NFIB, WNT7A, SS18L1, AMER1, RFXAP, SOX3, COL1A2, CBFA2T3, ANAPC11, FOS, STK3, DISP1, CSNK1A1, TGFA, ANGPT2, MAST1, CHD8, NPPA, RICTOR, IL10, HABP4, PAFAH1B1, TJP2, LRP5, AVP, MAPK8, ID2, EIF4EBP1, NEFM, RASGEF1A, HIF1AN, RPS6KA1, BTK, LIF, ACTL6A, BCL2L2, BTRC, KDM5B, FLT1, LY96, PMCH, SIK2, TSSK4, CAMK1G, RYK, HP, PIAS4, PTGES, WNK1, COL4A6, NUDT3, FGFR3, GNA13, TGIF1, NSD2, RNF180, CBLB, EPS15, GRB2, HSP90AB1, PAK1, ANKRD6, TAC1, SEMA3A, HOXB8, CYCS, ARTN, STK17A, RASGEF1C, SCN1A, CDC25B, COPS5, ZNRF3, FOXF2, GUCA2B, CDKN2AIP, PHKG1, CGA, CDC26, PDE1B, JAK1, BIRC6, ARPC3, BIRC2, CSF3, NTRK2, ATG12, DIAPH1, IL15, PPARG, CDC25C, NFKB1, XRCC5, CDKN2C, SCN3A, TCL1B, NR1I2, CDKN1A, MLF1, ACTR3, ATG4B, TAOK2, NFYA, MAP2K7, DIABLO, NUP214, BCOR, MAPKAPK5, PTGER2, TLR4, MEF2D, IGF1, THBS1, GH1, SH3GLB1, CAPN2, HGF, ETS1, CDK20, SCN8A, BRAF, FKBP4, CNTN6, MMP3, ITK, PTK2B, TLK1, CALM1, LAMA5, SETBP1, ULK1, LTB, CLIP1, CSNK2A1, PIK3C3, FZD6, PCM1, SRCAP, NXPH1, IKBKG, PSMA6, MYC, S1PR2, SOCS3, FANCM, NPFF, EIF4A2, PPM1K, TAOK3, GATA2, ITGB8, PTPRF, ARID2, KAT6B, AEBP2, NKD1, DLX5, RPL10, TP53BP2, DUSP3, NR1I3, E2F2, RASSF5, RARG, IHH, PTPA, EAF2, TJP1, RIPK3, RIT2, CCL11, FIP1L1, NTRK3, IL3RA, PYY, HERC2, PRKCA, SRPK1, TLE2, GRK2, PMP22, LAMTOR1, TNC, PARK7, CCL25, E2F3, CD3E, HRK, IL17B, WDR5, CASP8AP2, RUNX1, COL4A1, CDC42, SRD5A1, TRIB3, ESR1, GABARAPL1, LATS1, CSF2RB, WNT2, ITGA4, KDM5A, WNT3, HCRT, MRAP2, WWTR1, LHX2, NPY, MAP4K1, EFNA3, FZD1, ID3, TGFBI, YWHAH, FLT3, NCOA3, SEMA3C, CIITA, BMP15, CDC14A, SMARCE1, FURIN, ANAPC2, BRCA1, CHN1, ATG14, LMO3, PINK1, SGCB, SH3KBP1, DEF6, GABARAP, KREMEN2, GPI, LPAR2, SDHAF2, CREB5, KNSTRN, NRTN, SARM1, TP53INP1, SGK2, ITGB1, POU2AF1, PPP2R5C, JAZF1, CDC25A, CSK, MN1, PRKD1, FRAT1, IL1A, INS, ERCC6, AXIN2, EFNB3, FBXL17, DYNLL2, VEGFC, TRIM28, CLK4, CDH4, AIMP1, BCL3, FKBP5, UBA3, BMP2, ADIPOR1, SH3BP4, CASP6, RIPK1, RFX1, ITGAL, DAXX, LPAR6, PRKAB2, CEBPE, DLL4, FGF11, GPC3, FOXA2, FGF17, FGFR2, UBE2A, PRKCH, SEMA4D, MAP3K1, PRKCZ, CDON, TSC2, ATG3, GEMIN6, CP, GCHFR, FRS2, PROK1, INPPL1, WNT2B, PRKCE, CARD8, APPL1, CDK7, TTF2, GADD45A, TIAM1, PML, RPA2, FRZB, KDM2B, DMPK, FKBP1A, UMPS, CAMK2G, MRTFA, GALP, STAT5B, CTNNA2, LHX3, PTP4A2, PTPN14, KITLG, RPS6KB2, IKBKB, SPRY2, USP24, NTS, CD40, CPSF1, CCNY, KLF1, PPP1R3A, STX10, PTH2, ITGA2B, CENPK, CDC23, WNT9B, PPP2R5D, TFDP1, SIK3, FIG4, CUL3, H2AC11, CORT, HEY2, EEF2K, SNTB1, SDHB, STMN1, RBX1, RLF, TAX1BP1, IFNGR2, IRF4, EFNA4, NMBR, FER, SP2, YY1, CD74, TYK2, MTCP1, GRPR, HMOX1, TPR, USF1, IL1RAP, ITGAD, PXN, NRARP, NDRG1, PAX6, PTPRG, RND1, SMARCD3, EGR1, MDC1, GAST, SH3RF1, IL23R, RBCK1, PDE4DIP, MSX2, JUN, WNT6, MSC, PTPN21, JAK3, WNT5B, AKT3, STAT4, HDAC5, MMP7, BUB1, PPM1F, RB1CC1, ACE, SOCS6, CRIPTO, DEPDC5, NOS1, PIKFYVE, IL1R1, PTPRZ1, PSMA5, TP53, IFNL3, PTPRC, SHC1, PTPRA, HEY1, KHSRP, BMP7, IER3, COL2A1, GAB1, IRS1, ITGA6, INHBA, DUSP5, IGF1R, EIF3I, TNFAIP3, AFF4, ITGAX, TET2, NME1, PRKACB, ADAMTS13, ARHGEF1, GAL, TNIK, GPHA2, GATA3, STK10, NKX3-1, CD28, NFKBIA, EGFR, ZFYVE9, PDGFB, RGS6, ITGAV, PAX7, ODC1, CDC5L, SMAD6, RAC2, MAPK14, POU3F4, RRAGD, CRBN, MS4A2, SFN, DAAM1, UBR2, UBC, CRTC3, FCER1A, C1D, CTNNB1, PCGF1, SGK1, STAT3, SSH1, NGF, IRF2BP2, RPN1, THBS2, GNB3, PLCD4, NEK6, PTK2, ILK, CDK13, MLLT10, SMAD1, PROK2, PCSK7, PROS1, CAV1, HDAC1, TRAF6, SEPTIN7, EDA, GNAI2, ANAPC10, MUL1, BARD1, KRT1, TCL1A, ARHGEF7, F2, RAD18, COL18A1, IL6ST, LIMK1, TNFRSF6B, RRAGA, EPHA3, VAMP3, TGFBR1, GUCY1B1, AGTR1, MOB1B, GSK3B, WNT9A, GRIP1, KMT2A, NRAS, CCL3, PEX3, LRP6, IL31, TNFSF10, LRIG1, IL15RA, MAP3K8, EREG, SNTG1, DLL3, ZFP36, PDGFRB, AKT1, ACVR2B, PHF6, DUSP4, CLCF1, PICALM, PRKAA1, NACC1, RNF34, PTGS2, RANBP9, ANAPC7, POU4F2, NRG1, ZNF521, PLD1, ADIPOQ, NFYB, APP, ARPC5, MINK1, XAF1, BRCA2, AMHR2, PER2, MAP4K5, NOS3, RRAGC, MAP2K5, PDE1A, BTG1, RAG1, NR0B2, ROCK1, GRK3, CCP110, DUSP19, INVS, H2AX, AURKB, ZFPM2, CBL, RTN4, CTBP1, PTH, ARRB1, CX3CL1, MBTPS2, COP1, LMO1, APH1B, NTF3, HOXA9, SMURF1, CAPRIN2, BNIP3, ARRB2, UBE2N, ENSA, WNT3A, USP9X, PLCG1, PPM1L, PPP2R2A, APOA5, ARHGEF12, GZMB, CREBBP, TAF1, NEDD4L, TESK2, MDFI, ITGA8, RBBP4, ELL, WNT10A, MMP2, BTG2, DTX1, IL13, TNKS2, ADCY1, RPGRIP1L, PTPN7, RSPO2, DNMT1, PPP2R5A, RANBP3, FZD2, BCL2L1, FBN1, PTPRB, PARD6A, PRDM16, TRAF1, PPP2R1A, PSENEN, CCNC, FGF2, HOOK2, RAG2, SLK, SCN2A, PTPN13, RPGRIP1, DACT2, BAG4, LAMC1, SNTB2, WDR24, SMC3, APOA1, HOXB7, CYP19A1, AAK1, VIP, TNFRSF1A, CDX2, YWHAQ, AGPAT3, PPP4R3A, S1PR3, RELN, LAMA4, PALB2, SP4, ISL1, GXYLT2, NCOR2, RUNX3, MAPK9, FOXH1, FBLN5, DNAJC3, CILK1, LAMC2, MRAP, ADRB2, AP2M1, DVL1, MAP4K4, MAP2K6, IL4R, GFI1, MTOR, ITGA9, HBB, PPP1R2, LAMTOR2, MALT1, SNTA1, BRK1, NLK, PTGER1, IFNW1, MFF, GUCA2A, MAP2K3, GNG2, TNFRSF10D, KSR1, CSNK1G2, FGF14, MYOD1, NRG2, RCOR1, MAP3K13, GEMIN5, BNIP2, FLI1, NF1, CDK12, PLRG1, SCN11A, DET1, SFRP1, CARD11, MAVS, EDNRA, NRG4, LEF1, PDZD8, E2F1, MST1, RBM15, SFPQ, TLE5, IL20RA, TRIP11, PRKAB1, ICAM1, PRKD2, CDH1, GNGT1, YWHAZ, ICE2, LAMTOR4, PLN, PSTPIP1, PSEN1, SOX17, ITGB7, DNMT3B, LTK, EXT1, GNAQ, CBLC, ARPC1A, CSNK1D, MAP4K2, ABRAXAS1, GXYLT1, CTNNA1, PTPRJ, CDK8, PIK3CA, NOTCH2, LAMTOR5, SPOP, MAGEL2, MAPK10, BCKDK, CARM1, SCN5A, STIL, ABCA1, TAF4, GNG12, PBX1, SLX4, GTF2I, SORBS1, MAP3K12, WNT16, AFDN, NEK11, XXYLT1, RASA1, CSNK2A2, ARHGEF25, GCGR, BCHE, DUSP16, NOTCH1, DDX5, THPO, JARID2, PSPN, DDB2, BORA, DOK4, NMB, TAB1, CTNND2, PI4K2A, FGF1, NFIX, DNM2, PRMT5, GRB7, VWF, DMD, IL2RB, KPNA6, IRF2BP1, FRAT2, MEF2C, CTF1, TIMP3, TTL, EXT2, COL3A1, HNF1B, ERBB2, HSPA1B, ALK, WNT8B, NEFL, CCNB1, PPP1R15A, WNT7B, NTF4, MTTP, HSPA2, PLK3, MAP1LC3C, FBXO5, SEMA7A, HSP90AA1, CCNE1, PPP1CA, EIF2AK2, CUL4A, HMGB1, RB1, GLI3, CSF1, TSHB, MAP3K11, ARVCF, SP3, BMAL2, GNAT1, STK4, LMTK1, IRAK3, ZIC3, MAML3, NBN, IL20, CD19, PDK1, RAP1GDS1, HBA1, PPP2R2C, UHMK1, LAMA1, EFNA2, RUNX2, ELF4, VRK2, SS18, HAP1, FHL2, FLNA, TOLLIP, ZFP91, ATG5, HOXD10, TNFRSF1B, SMURF2, ITGA1, SUZ12, IL21, PELI3, IL6R, MIB2, PFN1, CDK11B, PTP4A3, YWHAB, PRP4K, RARB, IL34, APC2, GUCY1A2, UIMC1, MDK, JAK2, CTDSP2, RALA, BIRC5, RBBP5, RSPO1, PPY, UCHL5, PTPN1, RPAP2, DUSP7, YWHAG, MAST2, GHRL, NOTCH4, KRAS, FOXC1, BLVRA, BCL9, AKT2, WWP1, CBY1, IL26, CSRP3, SKI, APOB, FUS, EXTL1, GNAO1, SNX9, MKNK1, PDK4, IRF9, HDAC3, PITX1, PIK3CB, FZD3, CASP12, CLK2, TP53RK, NPRL3, TLX1, NTN1, GNB1, RPS6KA5, XPO1, OAT, MAPK8IP1, ATG16L1, TUBB, SHC3, SMAD5, SIM1, BCL2L11, CENPE, PHLPP1, IDH2, KPNA3, SSH2, HBEGF, WNT10B, LPAR1, TNF, LEP, PPP1R8, RIT1, PRKACG, VAC14, RAB9A, IL7, TEK, FGF4, ANAPC4, CDK5R1, ARSA, PDXP, IL11, MBTPS1, NOTCH3, USP28, OMG, BMX, BIRC3, CD70, OXSR1, AHSP, KLF13, IL22RA1, PDP1, YWHAE, DAB2IP, POFUT1, MUSK, FGF18, ARPP19, ARFGAP1, PEX26, THRA, DTNB, RING1, PIK3C2A, RAP1B, NF2, GNAI1, KLF10, CEBPA, CD163, SRF, NUMA1, BCL10, APC, PITX3, CASP7, SGCG, ASH2L, MTMR3, MCL1, IL4, SPEN, CSF2RA, PPP2CA, RASGEF1B, ADGRG1, RNF43, CAMK2D, PIK3AP1, BMP10, TIRAP, PRKCI, MAP3K10, CFLAR, GPC4, HOXD11, ITGA2, PLA2G4A, CHUK, IL9, INPP5D, HSPB1, HOXD9, PTN, CDC42BPA, PMS2, CASP8, GTF2B, ACVR1B, CREB1, CAMKK1, KLF8, ARPC2, BLK, STK39, PRKAG2, PIMREG, HMGA2, FBXW7, CXCL12, MASTL, RPS6KA2, RPS6KB1, DHH, TICAM2, PRKRA, GDF6, ARPC4, RAD51B, CRTC2, MKNK2, PPM1A, BRSK1, RLN2, CHEK1, CCNE2, PASK, USP6, STAT6, CBFB, LHB, RPTOR, BCAR1, CSNK1A1L, GABARAPL2, PPP2R2B, EIF4G1, NEK9, FZD8, VEGFD, VTI1A, EFNA1, RNF4, WNT5A, DDX17, LRRFIP2, SRSF7, ITGA3, SKP2, MAPK1, AKT1S1, GDNF, SHH, PSMA7, PDHX, SUB1, ARG1, SIX1, TMED10, CFH, EID1, PLK1, CYFIP1, KRT14, IFNGR1, SDC4, PIM1, PPP1CC, LIPH, ID1, KDM2A, FGFR1, BDNF, STK24, REL, ATXN2L, EDN3, FNTB, PATJ, IFNL1, ACHE, TTC3, DYNLL1, SMARCB1, RHEB, PIM2, MAP4K3, NCOR1, CD3G, SOS1, BMAL1, TEC, WSB1, HES1, CTDSP1, IL6, LAMTOR3, MRTFB, TLE1, PLK2, PTPN6, VEGFA, SIK1, SHOC2, DAPK1, AGT, SMARCC1, MLLT1, PKNOX1, PTCH1, ACD, SYK, RNF111, NCKAP1, FGF10, PRKG1, NRP2, GAS6, SST, CAMK2B, ITCH, PARP1, NR3C1
Column: 12276_2025_1447_MOESM2_ESM.xlsx-link-ENTITYA

Paper: PMC12130531 (part 1 of 2)
